Paper: PMC10279685
Source: Rummagene, which extracts columns of genes from supplementary tables. Genes are given as human symbols even where the study used another organism, and not in the table's order.

Column: 41598_2023_Article_36720.pdf-1-Genes
Genes (52): CASP9 PJVK CHMP2B CASP6 CHMP3 GSDME TIRAP IL1A IL1B HMGB1 GZMB IL18 GSDMB BAX GZMA CASP5 AIM2 SCAF11 CHMP6 CASP1 CASP8 CHMP2A BAK1 NOD1 TP53 IRF2 IRF1 GSDMD NLRC4 TNF IL6 ELANE NLRP7 PYCARD GSDMC NLRP1 NLRP2 NLRP6 CHMP7 CASP3 GSDMA TP63 NOD2 CYCS CASP4 NLRP3 GPX4 PLCG1 PRKACA CHMP4A CHMP4B CHMP4C
